Paper: PMC4176301
Source: Rummagene, which extracts columns of genes from supplementary tables. Genes are given as human symbols even where the study used another organism, and not in the table's order.

Column: 2040-2392-4-45-S3.xlsx-Gene_Matrix-Unnamed_0
Caption: the tree. The next most isolated treatment group was with Mecp2 knockdown (Additional file **3**)  Additional file 3: Table S2Comparison of individual gene expression changes between knockdown datasets. Genes that had fold-changes >1.5 versus control with a P-value <0.5 were compared between experiments for overlap. The number of genes found in both knockdown experiments for any combination is shown on the table  Click here for file
Genes (8): FMR1, MECP2, MEF2A, MEF2D, NLGN1, NLGN3, PTEN, SHANK3
